Paper: PMC12122379
Gene lists read by software from the paper's tables and supplementary files (Rummagene). Names were converted to human gene symbols, whatever the organism studied; row order is not kept.

Column: 41388_2025_3326_MOESM8_ESM.xlsx-IPA_upstream_regulators-Upstream_Regulator
Genes (225): MRAS SFRP1 ARNT CHAF1A USP28 MMP11 GAPVD1 ETF1 DMRTA1 NCOA2 KDM4C TP53RK RFX3 SETD7 EGLN2 GALNT6 NSMCE3 CDX2 LRP5 KDM6A CHP1 INSR TBX6 PCBP1 CNOT1 RPA2 NRG1 KREMEN1 USP17L2 DTX1 SOX2 BCOR ALG1 ARHGAP29 DMRT1 NCAPG2 PPARG TUFT1 SMARCA4 NUPR1 OGA TET2 KMT2B SMARCE1 TGFB1 SMARCB1 LAMTOR3 RSPO1 TROAP SPRY1 MAP7D3 TNF PNLDC1 SOX9 AQP7 SUMO2 NCOA1 RXRB PHF20L1 POLR2A RUVBL2 DVL2 CDCA8 MEMO1 TRIM37 ECM1 SLC9A1 RPL21 RPS15A PDC ZFPM1 UCP1 RPL13A SMAP2 PPIE FOXA2 SALL4 DNAH9 BCAP31 ZNF239 MEN1 ASCL2 FGF19 TNFAIP8 MAP2K2 TNKS NCOA5 LY6D SERPINA6 NLRP3 TOX4 MUC15 SFRP2 GSTZ1 NRAS RDH5 GSR PRKDC MYBL1 ASF1A ASPM CNOT9 IL10RA ZMIZ2 IGF2BP2 CORO6 RGS19 KAT2B ZIC2 SART1 RNF125 CIC DACH1 DNMT3B NUMBL MLLT3 SOD2 HOXC10 MATR3 SETD1A ARID1A EXOSC5 DACT3 DHTKD1 KAT6A GPR132 CBX4 LY6K HRH3 EGR2 ASPH PPP3R1 MBOAT7 NOP14 STAM2 WNT3A PDS5B WSB1 TRIM23 CDKN1B LCK AIP NKX2-1 RUVBL1 SLC27A6 DKK4 YY2 CADM1 ATF7 LCAT WNT7B KMT2C CHRM2 FBXL13 FGF1 KREMEN2 F2R PTGES3 CRHR2 NFKBIE PBX1 PPP5C UGDH PPP2R3A RFX2 TAC1 INTS11 SETBP1 MNT CBX2 HNF1B ALOX15B MYLK3 C1orf35 GPRC5A KDM5A ACSL4 PDGFA UCHL1 MRGPRX1 TRPM3 ACVR1 MPL NSUN5 TCF7L2 SFRP4 RB1 RFX1 CSNK1A1 PSEN1 ERF PRKAA2 OVGP1 PDK2 FBH1 MNX1 SHMT2 GLI1 BDNF PKD1 ACOX1 NINJ1 SND1 SUMO3 MAEL BCAS3 CDK13 MACROH2A1 COQ8A RSRC2 CDK8 RNF20 TADA3 TRIM71 CDYL2 RFC4 KLF5 RBMS3 IGF2BP3 CCNT1 H1-4 NFE2 STYX USP35 ETS2

Column: 41388_2025_3326_MOESM9_ESM.xlsx-mut_vs_wt-TF; 41388_2025_3326_MOESM9_ESM.xlsx-mut_vs_normals-TF; 41388_2025_3326_MOESM9_ESM.xlsx-wt_vs_normals-TF
Genes (295): TBXT TGIF1 ASCL2 XBP1 GLIS3 ELF3 ZNF280D SALL4 CAMTA2 PRDM4 MYBL1 LMX1B OVOL2 HOXC13 NFATC3 MAZ KLF10 USF2 ZBTB33 CREB3L4 LHX4 NR2F6 NFIB EHF NFYB HBP1 EMX1 MSC ID1 NFE2L2 GMEB1 VEZF1 LEF1 HNF4A HOXC11 NEUROD2 TBX3 E2F3 ETV4 SMAD5 TERF1 GLI3 SNAPC4 LHX5 FOXK2 JAZF1 HSF1 LHX2 RAX2 ARNT MEF2C LYL1 TOX4 ZBTB17 GATA1 EGR1 FOXO3 MEF2D HSF2 FOXO4 PLAG1 HOXA13 ETV6 GATA4 TERF2 SREBF1 HOXA2 NKX2-1 HES4 CASZ1 MTF1 ID2 ZNF407 DBP ETV5 HES1 MAFB MNT BTF3 NFIL3 SMC3 SOX3 ATF5 ERG RFX7 HINFP ZNF143 SP3 YY1 RFX1 MAFK AHCTF1 TP53 RBPJ SP2 NKX2-3 HOXA1 HOXC8 ISL1 SOX9 RBCK1 PHF20 MEIS2 NR1H2 TEAD2 MYBL2 TFAP2A NKX2-2 NHLH1 ATF7 NFYC FOXP3 ZNF84 NR1D1 RUNX1 HOXA7 PATZ1 KLF3 GLI1 NFKB1 ZFHX3 HOXB8 NR3C1 KLF5 TSHZ1 NR1H3 ESR1 BARHL1 MIXL1 NIPBL BCL6 E2F1 ZBTB4 SOX4 E2F4 HOXC6 RORA GATAD1 TFCP2 GLIS1 E2F7 DLX2 HOXA10 ATOH1 TCF3 MYF6 NKX2-8 ZBTB24 REST FOXM1 RFX5 AEBP2 ZBTB39 JUN EZH2 ZIC2 BMAL1 DLX6 ELF1 ZNF706 ZNF217 NKX3-1 RARG TOE1 GLI2 MXD3 NFKB2 ZNF266 ZNF250 ZBTB7B HIF1A ZBTB44 ID3 GATA2 FOXP1 SPIB YBX3 ESRRA TCFL5 ADNP LHX3 DMRT1 HIVEP1 CUX1 TLX1 JUNB ALX4 TFEB NFAT5 EP300 HES2 ZNF236 ZNF263 IRX3 HSF4 TCF12 CREB3 YBX1 GLIS2 ZBED4 SNAI1 MED1 NFYA ATF1 ZNF12 NR2F1 ERF MEIS3 TAL1 FOXD2 MED12 NFATC4 MSX2 MEF2A NR5A2 TFDP2 SKI STAT5A ZNF581 SREBF2 CREB3L2 CEBPB STAT3 CIC TFDP1 FOXG1 ZBTB2 CREM MZF1 HOXB13 LIN9 LHX6 BARX1 TP73 EOMES IRX2 FEV UBTF NKX2-5 TCF7L1 MAFG SMAD4 RFX2 DLX4 TCF7L2 AR MAX MECOM NKX6-1 NFATC1 BACH1 PBX3 NR4A2 JDP2 TEAD4 SATB1 FOXA1 THAP4 TFE3 RLF DLX1 STAT1 BARX2 ZNF83 ZFAT ZNF395 PCF11 RCOR1 ZZZ3 STAT4 GRHL1 SMAD3 SMAD1 MYB NEUROG3 SMC1A PAX2 HOXB6 PITX1 OTX1 NR2F2 NFE2L3 NR3C2 GATA6 NSD2 CEBPZ CEBPG MYC SRF MXD1 RARA MSX1 ETV7 CBFB SMAD2
